Source: Rummagene, which extracts columns of genes from supplementary tables. Genes are given as human symbols even where the study used another organism, and not in the table's order.

Genes (193): A2M, ABHD12B, ACAA1, ACE2, ACKR4, ACVR1C, ADAM11, ADGRV1, ADIPOQ, ADIRF, ADRA1B, ADRB1, ALDOC, ANKRD53, AOX1, AP1S3, APOE, ARC, ATP4A, B4GALT6, BCAS1, BMAL2, C11orf65, C19orf84, C4BPA, CARD14, CATSPER1, CCL2, CCL26, CCL3L1, CCR9, CD209, CDKL2, CEBPA, CELF3, CENPE, CES3, CFAP57, CHST13, CIDEA, CIDEC, CIMIP2B, CLCA1, CMTM5, CNTN1, CR2, CRABP1, CRACR2A, CROCC2, CYP4B1, DGAT2, DIRAS1, DIRAS2, DPEP2, DUOXA1, EGFL8, EGR3, EPCAM, EPHX3, F5, FABP4, FASN, FBP1, FFAR4, FGF10, FOXD2, FRAS1, FSTL4, GABRE, GFRA3, GHSR, GJB1, GLDN, GLIPR1, GLIS1, GPNMB, GRIFIN, GYG2, H1-4, HAS1, HCAR1, HRCT1, HSD11B2, HSH2D, HUNK, IDO1, IER5, IL5, IL6, INMT, IRX5, ISLR2, KCNIP1, KCNK5, KCNN1, LCA5, LEP, LHFPL1, LIPE, LMNTD1, LRRC10B, LRRC36, LRRTM4, LTC4S, LYZ, MAG, MAL2, MAPK10, METTL27, MGST1, MMP9, MOG, MPZL2, MREG, MS4A7, MT3, MYLK4, NGFR, NOXA1, NPTX1, NRIP3, NRN1, NTNG1, NUF2, ODAD4, OPRL1, PCDHGC5, PDCD1LG2, PGLYRP2, PIK3C2G, PLEKHG6, PLIN1, PLP1, PLXNB3, PNPLA3, POLE, PPARG, PPFIA4, PPP1R1B, PRKCG, PRR16, PRR5L, PSAT1, PSCA, PTGER3, PTGR1, RAB11FIP4, RAB37, RASSF10, RBP1, RETSAT, RGSL1, RHBDL3, RHBG, RNF17, RPH3A, RPRM, S100A12, SBSPON, SDF2L1, SDR16C5, SERPINB5, SFRP1, SHISAL2B, SLC12A5, SLC16A6, SLC36A2, SLC39A4, SLC43A1, SLC6A2, SLPI, SPP1, STMN4, SULT1A3, TACSTD2, TFCP2L1, THBS2, THRSP, TMEM229A, TMEM35B, TMPRSS5, TRARG1, TRIM29, TROAP, TTC29, UNC93A, VAT1L, VDR, VIL1, WWOX, XG, YPEL4, ZNF658
Column: Data_Sheet_1.xlsx-Table_S3-Unnamed_1
Caption: coexpression genes (intramodular connectivity > 5). Under these criteria, we selected 43 hub genes (**Supplementary Table S10**)  Description of the 43 hub genes in the magenta module  Click here for additional data file

Genes (193): AACS, ABHD5, ACAA1, ACO1, ACSF2, ADCY5, ADCYAP1R1, ADIG, ADIPOQ, ADIRF, ADRB1, AGPAT1, AIG1, AKR1A1, ALDH1L1, ALDH9A1, ALDOC, ALG5, ANG, ANO10, ANXA2, AOX1, APCDD1, APOA1, APOE, ARSD, BCAM, BCL7C, C1QTNF7, CA5B, CADM4, CCL21, CCL26, CD247, CDCA4, CEBPA, CHST2, CIDEA, CIDEC, CITED4, COL1A1, COX7A2L, CRADD, CRLF3, CRTAP, CSAD, CST3, CUL7, CYP2S1, CYP4V2, CYP51A1, DBI, DGAT2, DUS2, EBPL, EFEMP1, EFNB1, EFS, EGFL8, ELMOD3, ELOVL5, ENO1, ENOSF1, ENTPD6, EPHB3, F2RL2, FABP4, FAH, FAM149A, FASN, FMOD, FOLR2, FOXD2, FTL, GABARAPL1, GFRA3, GLB1, GMDS, GRIFIN, GYG2, H2AJ, HACD2, HCAR1, HEBP1, HILPDA, HMGB2, ITGB4, KCNQ1, KDELR1, KERA, LARP1, LAYN, LDHB, LENG1, LGALS1, LGALS12, LIPE, LRFN4, LRRC10B, LSS, MARK1, MCUB, MGP, MGST1, MGST3, MMP14, MORN4, MRAS, MTURN, MYD88, NAGK, NGFR, NKD2, NQO1, NRF1, NRM, NSDHL, NUP205, NUPR1, ORAI2, ORAI3, ORMDL3, P2RX7, PAOX, PARS2, PC, PCBD1, PCOLCE, PCSK1N, PDXK, PEX11A, PGD, PJA1, PLAAT3, PLIN1, PLIN4, PLLP, PLP2, PMP22, POLR2D, PPARG, PPP1R1B, PPT1, PRKAR2B, PRR5L, PRXL2A, PSAT1, PTGER3, PTGR1, PTPN18, PTPRS, PTPRU, PTX3, RAB13, RCE1, RETSAT, RHBDD2, RILPL2, SCD, SELENBP1, SFRP1, SFRP4, SGK2, SH3BP2, SIAE, SLC1A5, SLC25A17, SLC25A22, SLC5A6, SMARCE1, SOD3, SORL1, SPARC, SPON1, SRPX, STOML1, SULT1A3, SVIL, TALDO1, TKT, TMEM135, TMEM141, TMEM237, TMEM35B, TRARG1, TSPO, TULP3, TWIST1, UNC93A, VAT1, VIM, WWP2, ZBED3
Column: Data_Sheet_1.xlsx-Table_S5-Unnamed_1

Genes (57): AGBL5, EEF1B2, EEF1D, EIF3E, EIF3H, EIF3K, EIF4B, GABARAP, GLRX3, GTF2F2, KXD1, MECP2, POLR2G, RACK1, RPL10, RPL13, RPL17-C18orf32, RPL22, RPL23, RPL26, RPL27, RPL30, RPL32, RPL34, RPL35, RPL36A-HNRNPH2, RPL37, RPL6, RPL7, RPL7A, RPL8, RPL9, RPLP0, RPLP2, RPS10, RPS11, RPS12, RPS13, RPS15, RPS15A, RPS16, RPS17, RPS18, RPS19, RPS20, RPS23, RPS26, RPS28, RPS3, RPS3A, RPS4X, RPS5, RPS9, RPSA, SSR2, TPT1, VTI1B
Column: Data_Sheet_1.xlsx-Table_S6-Unnamed_1

Genes (43): ACAA1, ADIPOQ, ADIRF, AIG1, ALDOC, ANG, ANXA2, AOX1, APCDD1, CD247, CIDEA, CIDEC, CRLF3, EFEMP1, FABP4, FAM149A, GYG2, H2AJ, HACD2, LAYN, LDHB, LIPE, MGST1, NUP205, PC, PCOLCE, PLIN1, PLIN4, PPARG, PPT1, PRR5L, PRXL2A, PSAT1, PTGR1, RAB13, RETSAT, SLC1A5, SLC5A6, SOD3, TMEM135, TRARG1, TSPO, UNC93A
Column: Data_Sheet_1.xlsx-Table_S10-Unnamed_1

Genes (5): CIDEC, KCNN1, LEP, SFRP1, SPP1
Column: fgene-11-00877.nxml--Gene_name
Caption: significant after correction for multiple testing (q ≤ 0.05 and |log2(fold change)| ≥ 1, **Table 1**  Description of the top seven differentially expressed genes (DEGs) detected between high- and low-intramuscular fat (IMF) groups with |log2(fold change)| ≥ 1 and q < 0.05SPP1KCNN1–LEPCIDECSFRP1

Paper: PMC7431984
